Paper: PMC9958014
Source: Rummagene, which extracts columns of genes from supplementary tables. Genes are given as human symbols even where the study used another organism, and not in the table's order.

Column: 41419_2023_5655_MOESM10_ESM.docx-0-Gene
Caption: pancreatic acinar cells and peritoneal macrophages was extracted using a Quick RNA Extraction Kit (AG2**1**)  Supplementary Table 1
Genes (7): CD163, CD86, CXCL10, GAPDH, MLKL, MRC1, RIPK3
